Gene lists read by software from the paper's tables and supplementary files (Rummagene). Names were converted to human gene symbols, whatever the organism studied; row order is not kept.

Genes (557): A2M, A2ML1, ABHD5, ACACB, ACAT2, ACP7, ACTR3, ADAM23, ADGRA2, ADGRD1, ADGRL2, ADRA2A, ALOX12, ANKRD22, ANKRD29, ANTXR1, ANTXR2, ANXA6, AOX1, APOE, AQP1, ARC, ARHGAP31, ARHGDIB, ARHGEF6, ARL4D, ARL5B, ARL6IP5, ASL, ASS1, ATN1, ATRNL1, AVPI1, AXL, AZI2, B2M, BCKDK, BDKRB1, BEX3, BLNK, BLZF1, BMP2K, BNIP3, BNIP3L, BSPRY, BST2, BTBD2, C3, C7, CALML3, CAPS, CASQ2, CBX7, CCAR2, CCDC80, CCL13, CCL19, CCNE1, CD163, CD24, CD34, CDH26, CDK7, CDS1, CDSN, CEACAM19, CENPT, CFH, CHCHD10, CHMP1B, CHP1, CHPT1, CHRDL1, CIB2, CIDEA, CIRBP, CLCA2, CLDND1, CLIC3, CLIC6, CLU, CMAS, CMTR2, CNTN1, CNTNAP2, COLEC12, COQ8A, CP, CPEB4, CPED1, CPQ, CPTP, CRACR2A, CREG2, CRLF3, CRTAP, CSF1, CSF1R, CSTA, CTSK, CTXN1, CWH43, CX3CL1, CXCL12, CYB5R3, CYBRD1, CYSRT1, DAPK1, DAPP1, DBNDD1, DCN, DDR2, DDX42, DEDD2, DHX32, DIS3L, DNM1, DOCK6, DPP4, DPT, DPYD, DPYSL2, DUOX1, DUOXA1, DUOXA2, DUSP14, DUSP8, EAF1, EBF1, ECM1, EEF1A2, EFL1, EFR3B, EID1, EIF2AK2, EIF4E, EIF6, ELN, EMC6, EML6, EMP3, ENC1, ENDOD1, ENPP2, ENPP4, ENTPD3, EPB41L1, EPB41L2, EPB41L4B, EPN3, EREG, ERRFI1, ESYT3, EVI2B, EXOSC1, EXT1, F2RL1, FBL, FBLN1, FBLN2, FBLN5, FBN1, FBXO10, FBXO32, FBXO45, FBXW10B, FEM1C, FER1L6, FETUB, FGL2, FHL1, FIBIN, FKBPL, FLRT3, FMO1, FOLR2, FOXE1, FSTL1, FXYD1, FZD1, FZD4, FZD7, G6PD, GABARAPL1, GABARAPL2, GALNT1, GALNT16, GALNT3, GALNT7, GAS1, GAS6, GBP4, GDPD3, GFOD1, GFOD2, GLG1, GLO1, GLRX3, GLUL, GMPR, GPC3, GRHL3, GSDMA, GSKIP, GSR, GYPC, H6PD, HAP1, HCCS, HES5, HEXA, HMGB1, HNRNPA0, HNRNPA1, HNRNPU, HNRNPUL1, HOMER1, HOMER2, HOOK1, HPSE, HSD17B11, HSF2BP, HSPA4L, HSPB8, IDI1, IFI44, IFIT2, IFITM1, IFRD1, IGF1, IGFBP4, IGFBP5, IGFL1, IGFL2, IGLON5, IMPDH2, INO80C, IQGAP2, IRF2, ISCA1, ISM1, JADE2, JPH1, KANK1, KANK2, KAT2B, KATNBL1, KCTD12, KDM1B, KGD4, KIF5B, KLHL18, KLHL21, KLK11, KLK5, KLK8, KRAS, KRT3, KRT5, LAD1, LCE3A, LCE3C, LCMT1, LCN2, LCP1, LHFPL6, LMTK3, LNX2, LPAR3, LRIG1, LRP1, LRP11, LRP5, LRRC20, LRRN4CL, LTBP3, LTBP4, LYPD3, LYVE1, MAFG, MALT1, MANF, MAOB, MAP1A, MAP1B, MAP2, MAP2K4, MAP7, MAPK13, MAPK3, MAPK6, MAPK7, MAST4, MBOAT2, MED8, MELTF, MEMO1, MEOX2, MFAP4, MFAP5, MGP, MOSPD1, MPEG1, MPL, MPZL2, MPZL3, MSMO1, MT1M, MTR, MVK, MXRA5, MYLIP, MYO1E, MYOF, NAT10, NCCRP1, NCKAP1L, NCOR2, NDEL1, NEGR1, NEK9, NEU2, NFIC, NFIX, NINJ1, NIPAL4, NIT1, NOB1, NPB, NPR2, NRBF2, NRN1, NSDHL, NUCKS1, NUCLEOLIN, NUS1, NXPH4, OASL, OLFML1, OLFML3, ORAI3, ORMDL2, OSER1, OSR2, OTOP2, OTOP3, OVOL1, PARM1, PATZ1, PAX8, PBXIP1, PCSK6, PCYOX1L, PDGFD, PDGFRL, PDLIM5, PDZD8, PELI1, PGBD5, PGLYRP4, PGM2, PHF2, PIM1, PIP5KL1, PKP3, PKP4, PLAC9, PLIN2, PLK3, PLPP3, PLPPR2, PLSCR4, PLTP, PMAIP1, PMP22, PMVK, PNLIPRP3, PNPLA8, PODN, PODNL1, POLR3G, POLR3GL, POR, PORCN, PPT1, PRELP, PRG4, PRKCSH, PRPF19, PRPSAP2, PRRG4, PRRX1, PRUNE2, PSAP, PTGDS, PTGFR, PTGIS, PTS, PUSL1, RABGEF1, RABIF, RAET1E, RAET1L, RASA4, RASSF2, RCAN1, RCAN2, RDH13, REEP1, REEP3, RELL2, RERE, RET, RGL1, RGS20, RHOBTB3, RIMS3, RIPK2, RNASET2, RND3, RNF11, RNF130, RNF145, RNF213, RNF225, RNF39, RPS9, RUNDC3A, RUNX3, RYBP, SAMHD1, SCCPDH, SCD, SEC14L2, SELENBP1, SERAC1, SERTAD1, SFRP1, SFRP2, SIAH2, SKI, SKIL, SLIT3, SMAD3, SMAP1, SMOC2, SOCS6, SORT1, SOST, SOWAHB, SOWAHC, SPAG17, SPARCL1, SPOPL, SPRR2B, SPRR2E, SPRR3, SPRY2, SREK1IP1, SRRM3, SS18L2, STAM, STARD9, STK17A, STK26, STMN2, STX11, SUPT16H, SYNPO2, TACR1, TCEAL9, TDG, TDP2, TGOLN2, THBS4, TIGAR, TIMP2, TLN1, TM4SF19, TM7SF2, TMCC2, TMEM109, TMEM125, TMEM184A, TMEM185A, TMEM205, TMEM45B, TMEM63A, TMEM79, TMEM95, TNRC18, TNS1, TNS2, TNS3, TNXB, TOR1AIP2, TRANK1, TRAP1, TREX2, TRIB3, TRIM16, TRIM22, TRIM44, TRIM45, TRIM56, TRIM8, TRNP1, TRPT1, TSG101, TSKU, TSPAN7, TSTD1, TTC28, TTC39A, UBA7, UBAP1, UBE2G1, UBE2L6, UBE2V2, UCHL3, UGCG, ULBP1, ULBP2, USP2, USP38, USP6NL, VDAC2, VIM, VSIG10L, VSIG4, VSNL1, VWF, WDR53, WDR62, WFDC12, WFS1, WLS, XDH, XYLT2, YOD1, YPEL5, YRDC, ZEB1, ZEB2, ZNF165, ZNF318, ZNF358, ZNF362, ZNF431, ZNF436, ZNF467, ZNF562, ZNF681, ZNF703, ZNF768, ZNF865, ZSCAN31
Column: Table1.XLSX-Table_S4-Table_S4_The_module_genes_in_WGCNA

Genes (314): ADD3, AGTRAP, AHCYL2, AHNAK, AHNAK2, AK1, AKAP1, ANGPTL1, ANGPTL5, ANKMY2, ANKRD36B, ANKRD9, APLN, ARGLU1, ARRDC3, ATF7IP, ATF7IP2, ATXN7L3B, AUTS2, BBS5, BCL11A, BCL11B, BCL2A1, BOK, BUD31, C1QTNF5, C1QTNF6, CA9, CACHD1, CBX5, CCDC124, CCDC146, CCNL2, CD44, CD68, CENPC, CHD2, CHD4, CHD6, CHL1, CHPF, CISD2, CMTR1, CNIH1, CNTNAP3, CNTNAP3B, COG1, COX7B, CREBBP, CSAD, CXCL2, CXCL3, CXCL5, CXCL8, CXCR1, CXCR2, DCAF16, DCAF8, DCAKD, DDX17, DENND4C, DERA, DOCK9, EEF2, EEF2K, EGFR, EHD4, ELFN1, EML4, ENDOG, EP400, EPHA4, EPN1, EPN2, ERAP1, ETV3, ETV6, EZH1, F12, FAABTP, FAN1, FAT2, FGFR3, FNBP4, FOXF1, FOXK1, FOXN3, FOXS1, FRY, FSTL3, FUBP1, GALE, GALK1, GATAD2B, GIT1, GLI3, GLUD1, GOSR1, GPR155, GPR4, GREM1, GTF2I, HAS1, HCAR3, HECTD4, HERC2, HM13, HNRNPDL, HPCAL1, HPSE2, HSD17B1, IFT122, IL20, IL7, ITFG2, JAK2, JOSD2, KAT2A, KAT7, KDM3B, KLF5, KLK13, KLK9, KMT2C, KMT2D, KSR1, L2HGDH, LDB1, LENG8, LETMD1, LIMK1, LONRF1, LRIG2, LRIG3, LRP6, LTB4R, LUC7L3, LY75-CD302, LYSET, MAB21L3, MAP2K3, MAP2K5, MAP3K6, MARF1, MCC, MDM4, MED13L, MEF2A, MFN2, MFSD2A, MIPEP, MMP11, MMP12, MMP17, MRE11, MRPL36, MRPS25, MSX2, MTERF2, MVD, N4BP2L2, NCOR1, NF1, NFE2L1, NFE2L3, NFIB, NID2, NIPAL3, NKTR, NLRX1, NOP10, NOSIP, NOTCH1, NPIPA1, NPIPB5, NRIP3, NTAN1, NTM, NUDT21, NVL, OGFRL1, OGT, OPHN1, OSGIN1, OSM, PAN2, PARD3, PCLO, PCM1, PCMTD2, PDCD4, PDZD11, PFDN2, PGAP1, PHC3, PHF12, PHF3, PLAGL1, PM20D2, PNISR, POGZ, PPBP, PRKD3, PRPF6, PRPF8, PRR12, PRRC2B, PYCR1, R3HDM2, RBL2, RBM15, RCOR3, RGS16, RGS3, RHOG, RHOT1, RNH1, ROGDI, ROMO1, RPL26L1, SBF2, SCAF8, SECISBP2, SELENOK, SELENOT, SERTAD4, SESN1, SEZ6L2, SFPQ, SHB, SIN3A, SIRT7, SLC75A1, SLIT2, SNAI1, SNRNP200, SNRNP70, SNX1, SON, SPATA6, SPG11, SPG7, SPNS2, SRRM1, SRRM2, SRSF11, ST7L, STARD10, STYXL1, SUPT6H, SVIL, TARBP1, TATDN2, TFDP2, THY1, TIGD1, TLNRD1, TLR3, TMEM106C, TMEM158, TMEM184B, TMEM237, TMEM43, TMEM50B, TMEM51, TMEM54, TNRC6A, TNRC6B, TNRC6C, TP53I13, TPGS1, TPI1, TRAPPC12, TRAPPC3, TREM1, TRIM35, TRIM52, TRRAP, TSPYL2, TTC21B, TTYH3, TWSG1, UBE2D1, UBE2L3, UBL5, UBN2, UGT8, USP40, UTRN, VAV3, VEGFC, VPS13C, VPS13D, VPS39, VWA1, WBP11, WFDC1, YLPM1, ZBTB20, ZBTB44, ZC3H6, ZFP62, ZKSCAN1, ZKSCAN8, ZNF106, ZNF462, ZNF506, ZNF507, ZNF512B, ZNF551, ZNF704, ZNF711, ZNF791, ZYX
Column: Table1.XLSX-Table_S4-Unnamed_1

Genes (91): ACAN, ADAM12, ADCYAP1, AQP9, ARHGAP40, ARHGEF37, ATF3, BMAL1, BTBD19, CASZ1, CCL5, CDC42BPG, CHI3L2, CHN1, CRACR2B, CSF3, CSRP2, DGAT2, DGCR6, DHRS3, DKK1, DUSP1, EMID1, ENPEP, ERBB3, ESPN, EXOC5, FAT1, FILIP1L, FOSB, FOXF2, GLIS3, GSTM4, HERC6, HS3ST6, HSD11B1, IFI44L, IFIT1, IFIT3, IGFBP3, IGFBP6, IGLL5, IRX3, JMJD1C, JUN, KIFAP3, KRTCAP3, LCE1A, LCE1B, LCE1C, LCE1E, LCE2A, LCE2B, LCE2C, LCE6A, LOXL2, LRP12, LRRC26, LSP1, LTF, MAP3K8, MARCO, MFAP2, MT1G, MUCL1, NDRG2, NGFR, NRARP, NREP, PCP4L1, PDCD10, PXDN, RASSF10, RGS1, RPL36, S100B, SAA1, SELE, SGK1, SLURP1, SULF2, TRIM14, UBLCP1, UCN2, VMP1, VPS51, WFDC2, WIF1, XAF1, YBX3, ZC3H12A
Column: Table1.XLSX-Table_S4-Unnamed_2

Genes (700): ABHD12B, ABL2, ACAA1, ACCS, ACOT7, ACSF2, ACSL1, ACSS1, ADAM10, ADAM8, ADAM9, ADAMTSL2, ADAMTSL3, ADAMTSL4, ADAMTSL5, ADAP2, ADCY2, ADCY8, ADM, AEN, AFAP1L1, AGFG2, AIF1L, AJAP1, AKIRIN1, ALAD, ALDH2, AMOT, AMPD3, ANGPTL4, ANGPTL7, ANKRD31, ANKRD33B, ANKRD35, ANKRD37, ANXA1, ANXA3, APCDD1, APCDD1L, APEX1, APOD, AR, AREG, ARHGEF19, ARHGEF26, ARHGEF9, ARID1B, ARRDC4, ARSA, ARTN, ATP13A2, ATP13A4, ATP13A5, AXIN2, BAK1, BBS1, BBS2, BCHE, BCL10, BCL2, BCL6, BDKRB2, BICDL1, BLCAP, BMAL2, BMP2, BNC1, BOC, BTBD10, BTC, BZW1, CA12, CA2, CA6, CADM3, CALB2, CALCOCO1, CAMK2D, CBR1, CCDC167, CCDC3, CCDC92, CCL27, CCM2, CCNB1, CCND1, CCND2, CCNF, CD1A, CDA, CDC20, CDC50B, CDCA7L, CDCP1, CDHR1, CDKL5, CDON, CEMIP, CEP55, CEP68, CES1, CES4A, CFD, CGNL1, CHAD, CHORDC1, CHP2, CHST15, CHST2, CKS2, CLCF1, CLDN10, CLDN17, CLDN4, CLDN8, CLSTN2, CMIP, CNDP2, CNFN, CNGB1, CNN2, COMMD8, COQ4, COX4I1, CRCT1, CRY2, CSRNP1, CSTB, CTPS1, CTSD, CTSF, CTSH, CTSV, CUL9, CXCL14, CYB5R2, CYB5R4, D2HGDH, DAPK3, DAPL1, DBNDD2, DCD, DCLK1, DDIT4, DDX60, DEF6, DENND1B, DEPTOR, DHCR24, DHRS7, DMD, DNASE1L1, DRAP1, DSC2, DSG3, DSTN, DTX2, DUSP18, DUSP5, DUSP6, DYNLT4, DYRK3, E2F3, ECT2, EEF1A1, EEF1G, EFNA4, EIF4B, EIF4EBP1, ELOVL1, EMB, EML1, EMP2, ENAH, ENTPD7, EPB41L3, EPHA2, EPHB6, EPS8L1, ERO1A, ERP29, ERP44, ETHE1, ETV7, EXOSC7, F10, FAAH2, FABP5, FAXDC2, FBLIM1, FBN2, FBXO46, FBXW4, FCGBP, FCHSD1, FGF11, FGFBP1, FGFBP2, FGFR2, FHL2, FHOD1, FKBP5, FLG, FLG2, FOSL1, FOXI1, FREM1, FRZB, FURIN, FUT2, FZD5, GALNT6, GALT, GAN, GATA3, GATM, GCHFR, GCSAM, GFRA1, GIPR, GLDN, GLIPR1, GNPNAT1, GPAT3, GPD1L, GPLD1, GPNMB, GPR153, GPR68, GPR78, GPRASP1, GPRIN1, GPRIN2, GPSM1, GPX3, GRAP, GRHL2, GSN, GSTA3, GSTM2, GSTM5, GSTO1, GSTP1, GTPBP2, GYS1, HAS3, HBEGF, HEPHL1, HES4, HILPDA, HIVEP3, HK2, HLF, HMGA2, HMGCS2, HMGN2, HMOX1, HMOX2, HOMER3, HOXC4, HPGDS, HRH1, HS3ST1, HS3ST3A1, HSBP1, HSD11B2, HSF4, HSPA6, HSPH1, IER2, IER3, IER5, IFRD2, IFT172, IGF2BP2, IL11, IL16, IL1RN, IL20RB, IL24, IL33, IL33R, IL34, IL36RN, IL37, IL4R, IMPDH1, IPO13, ISG20, ITM2A, ITPKC, IVL, JMJD6, JPT1, JUNB, KCTD11, KCTD21, KIF13B, KIF23, KIF4A, KIFC3, KIT, KLK1, KLK10, KLK12, KRABD3, KRT1, KRT10, KRT14, KRT15, KRT16, KRT17, KRT19, KRT2, KRT33B, KRT37, KRT6A, KRT6B, KRT6C, KRT7, KRT72, KRT73, KRT75, KRT77, KRT8, KY, KYNU, L3MBTL4, LAMTOR4, LCE3D, LCE3E, LCE5A, LDHA, LDHAL6B, LDLR, LFNG, LHFPL2, LIFR, LRAT, LRP4, LRRC2, LRRC4, LRRC59, LTBP1, LUC7L2, LYPD2, LYPD5, LYPD6B, LYRM9, MAF, MAFB, MAFF, MAMDC2, MAOA, MAP3K9, MAP7D1, MARCKSL1, MARK3, MATN2, MBD1, MCAM, MCF2L, MDFI, MED18, MEGF6, MELK, MFGE8, MGST1, MGST2, MID1IP1, MIDN, MITF, MLANA, MMP1, MMP10, MMP28, MN1, MNMIP1, MOCOS, MRPL13, MRPS17, MT1X, MTHFD1L, MXD1, MYBL2, MYD88, MYEOV, MYO1B, MYO5B, N4BP2L1, NABP1, NAGS, NBEA, NCALD, NDRG1, NECTIN2, NEK7, NELL2, NEO1, NETO2, NFIA, NGF, NHLRC3, NIPA2, NISCH, NMB, NMNAT3, NOCT, NOP53, NPTX1, NPY1R, NRG1, NRIP1, NRP2, NUMA1, NUP58, NXN, NYNRIN, OCA2, OCIAD2, ODC1, OLFM2, ORAI1, OSMR, OSR1, OSTM1, OXA1L, OXSR1, P3H4, PAEP, PAIP2B, PALM, PAMR1, PANX1, PAQR5, PARD3B, PBX1, PC, PCBP2, PCDH17, PCLAF, PCOLCE2, PDLIM7, PDZD2, PEBP1, PFN2, PGAM1, PGAP3, PGF, PHACTR2, PHF23, PHGDH, PHYHD1, PHYHIP, PI16, PI4K2A, PIK3IP1, PIP, PITX1, PKD1, PLD2, PLIN1, PLIN3, PLK1, PLK2, PLLP, PLP1, PLS3, PMEL, PNP, PNPLA7, PNRC1, POU2F3, PPARD, PPIF, PPIL1, PRAG1, PROB1, PRODH, PROS1, PRR15L, PRR4, PRR9, PSAPL1, PSAT1, PTCH1, PTDSS2, PTGS2, PTHLH, PTK7, PTTG1, PVR, QPCT, QSOX1, R3HDM4, RALA, RAP1GAP, RAPGEFL1, RASSF3, RB1, RCOR1, RELT, RERGL, RGS17, RHOD, RHOF, RIT1, RND1, RNF122, RNF144A, RNF19B, RNF222, RNF223, ROR1, RORC, RP2, RPL10, RPL10A, RPL12, RPL18, RPL18A, RPL19, RPL22L1, RPL32, RPL37A, RPL41, RPL8, RPS11, RPS14, RPS15, RPS19, RPS28, RPS3, RPS5, RPS6, RRAGC, RRAS2, RRM2, RTN2, S100A1, S100A11, S100A12, S100A14, S100A16, S100A2, S100A3, S100A7, S100A8, S100A9, SAMD9, SCO2, SCPEP1, SCRN1, SDC1, SDC4, SEC61G, SEL1L3, SERINC2, SERP1, SESN2, SFN, SGMS2, SGPP1, SH2D2A, SH2D5, SH3BGRL3, SH3BP2, SH3RF2, SH3TC1, SHANK2, SHC1, SHMT1, SIPA1L2, SIPA1L3, SLAMF7, SLAMF9, SLC2A4RG, SLC60A1, SLPI, SMIM3, SMOX, SMS, SMTN, SOCS3, SORCS2, SOSTDC1, SOX10, SOX15, SOX5, SP1, SPDEF, SPHK1, SPRR1A, SPRR1B, SPRR2A, SPRR2D, SPRR4, SPRY4, SQOR, SRC, SRF, SRGAP2, SRGAP3, SRSF5, SRXN1, STAC2, STARD4, STARD7, STEAP1B, STEAP4, STX1A, SUSD1, SUSD2, SYNGR1, SYNPO2L, SYT17, TAPBPL, TBX18, TBX3, TDRP, TES, TFAP2B, TFCP2L1, THYN1, TICAM1, TIMM17A, TIMP3, TINF2, TJP2, TM4SF1, TMC7, TMEM116, TMEM219, TMEM40, TMOD1, TMSB10, TMT1A, TOP1, TP53, TP53I3, TP53INP2, TPBG, TPM4, TPMT, TRAPPC6A, TRIB1, TRIM25, TRIP10, TSPAN17, TSPAN8, TTC7B, TTC9, TXN, TXNDC17, TXNDC9, TXNIP, TYR, TYRP1, UAP1, UBE2A, UBE2Q2, UBE2S, UBQLN2, UHRF1, ULBP3, UNC13D, UNC5B, UPK1B, UPP1, USB1, USP43, VEGFA, VIT, VLDLR, VMA22, VPS26B, VPS37B, WDR44, WDR72, WFDC3, WNK2, XRCC4, YKT6, ZBTB16, ZBTB7C, ZC3H12C, ZFP42, ZG16B, ZMPSTE24, ZNF185, ZNF212, ZNF256, ZNF273, ZNF395, ZNF426, ZNF629, ZNF652, ZNF668, ZNF740, ZNF878
Column: Table1.XLSX-Table_S4-Unnamed_3

Genes (22): ALDH2, BCL2, CTPS1, EEF1A1, EEF1G, EPB41L3, HILPDA, HK2, KRT15, LDHA, PHGDH, PI4K2A, RPL12, RPL18, RPL18A, RPL8, RPS3, RPS5, SESN2, SRC, TP53, TRIM25
Column: Table1.XLSX-Table_S5-Table_S5_Three_machine_learning_algorithms_analysis_results; Table1.XLSX-Table_S5-Unnamed_6

Genes (7): CTPS1, HK2, LDHA, RPL18A, RPL8, RPS3, TRIM25
Column: Table1.XLSX-Table_S5-Unnamed_3

Paper: PMC11263085 (part 2 of 2)
